Gene lists read by software from the paper's tables and supplementary files (Rummagene). Names were converted to human gene symbols, whatever the organism studied; row order is not kept.

Genes (62): ABCB10, ACADM, ACTN2, ADAM15, ADAMTS4, ADORA1, ADORA3, AGL, AGRN, AGT, AHCYL1, AKR7A2, ALDH9A1, ALPL, AMPD1, ANGPTL1, ANGPTL3, ANXA9, AP4B1, APCS, ARHGEF11, ARHGEF16, ARHGEF2, ARNT, ARPC5, ARTN, ATAD3A, ATP1B1, ATP2B4, C1QB, CAPZA1, CTRC, DMRTA2, DPH2, EPHA2, EYA3, FBXO2, FCGR3B, FUCA1, GBP2, GMEB1, HNRNPR, LGALS8, LRRN2, LYPLA2, MASP2, MOV10, NPPB, PAFAH2, PALMD, PEX10, PINK1, PTPRU, RHOC, SDC3, SDHB, SERPINC1, SFPQ, TARDBP, TCN2, TOR3A, VAMP3
Column: 1471-2105-6-244.nxml--Unnamed_0
Caption: GENCODE experimental verification of computationally predicted introns for a set of 22 genes in 1**3**  RT-negative introns supported by ASPICSLC5A1PISDRFPL3SYN3TIMP3MTO1PSMD4PIP5K1APSMB4SNX27TUFT1CRATPPP2R4SH3GLB2LACE1SNX3RNPC2CEP2ITGB4BPSDBCAG84TFEB

Genes (20): AFG1L, CRAT, EIF6, ERGIC3, MTO1, PIP5K1A, PISD, PSMB4, PSMD4, PTPA, RBM39, RFPL3, SH3GLB2, SLC5A1, SNX27, SNX3, SYN3, TFEB, TIMP3, TUFT1
Column: 1471-2105-6-244.nxml--Gene

Paper: PMC1276783
